Paper: PMC7842896
Source: Rummagene, which extracts columns of genes from supplementary tables. Genes are given as human symbols even where the study used another organism, and not in the table's order.

Column: pone.0245685.s003.xlsx-Sheet1-Gene; pone.0245685.s006.xlsx-Sheet1-Gene
Caption: The results of detected proteins from the different samples (**S1 File**)  Raw data of ECM proteins, analyzed by mass spectrometry.Excel file of ECM proteins analyzed with mass spectrometry for Matrigel, Native, B-ECM and B-ECM hydrogel groups.(XLSX)  Click here for additional data file
Genes (175): A2M, ACAN, ADAM10, ADAM22, ADAM23, AGRN, AGT, AMBP, AMH, ANXA1, ANXA11, ANXA2, ANXA4, ANXA5, ANXA6, ANXA7, ASPN, BCAN, BDNF, BGN, BMPER, C1QL3, CBLN1, CD109, CHAD, CLEC2L, CLEC3B, COL11A1, COL12A1, COL14A1, COL15A1, COL18A1, COL1A1, COL1A2, COL22A1, COL2A1, COL3A1, COL4A1, COL4A2, COL4A3, COL4A5, COL5A1, COL5A2, COL5A3, COL6A1, COL6A2, COL7A1, COL8A1, CRLF3, CTSA, CTSB, CTSD, CTSZ, DCN, DPT, ECM2, EFEMP2, EGFL7, EGLN1, ELANE, ELFN2, EMILIN1, F10, F13A1, F2, F9, FBLN1, FBLN2, FBLN5, FBN1, FBN2, FGA, FGB, FGF1, FGF12, FGF2, FGG, FMOD, FN1, FSTL1, GPC1, HAPLN1, HAPLN2, HAPLN4, HPX, HRG, HSPG2, IGFBP7, ITIH1, ITIH2, ITIH3, ITIH4, ITIH5, KNG1, LAMA1, LAMA2, LAMA4, LAMA5, LAMB1, LAMB2, LAMC1, LAMC3, LGALS1, LGALS3, LGI1, LGI3, LMAN1, LOX, LOXL2, LOXL3, LUM, MFAP4, MFGE8, MUC5AC, NELL2, NGLY1, NID1, NID2, NTF4, OGN, P4HA1, P4HA2, PCOLCE, PLAT, PLG, PLOD1, PLOD2, PLOD3, PLXNA2, PLXNA4, PLXNB2, POSTN, PRELP, PTN, PXDN, PZP, S100A1, S100A10, S100A11, S100A12, S100A13, S100A14, S100A6, S100A8, S100A9, S100B, SBSPON, SEMA4A, SEMA4D, SEMA7A, SERPINA1, SERPINB1, SERPINB9, SERPINC1, SERPINE2, SERPINF1, SERPING1, SERPINH1, SMOC1, SPARC, SPARCL1, SPOCK2, SRPX, SRPX2, TGFBI, TGM2, THBS1, TIMP2, TIMP3, TINAGL1, TNC, VCAN, VTN, VWA1, VWF

Column: pone.0245685.s004.xlsx-B-ECM_hydrogel-Gene
Caption: filtered to include only proteins that were identified with at least 2 unique peptides (**S2 File**)  The normalized and filtered proteomics data, obtained by mass spectrometry.Excel file of ECM proteins analyzed with mass spectrometry for Matrigel, Native, B-ECM and B-ECM hydrogel groups.(XLSX)  Click here for additional data file
Genes (74): ACO2, ACTC1, ACTG1, ALB, ANXA2, ATP5F1A, ATP5F1B, ATP5F1C, ATP5MF, ATP5PD, ATP5PO, ATP6V1D, ATP6V1E1, CFL1, CHIA, CKB, CNP, COL1A1, COL1A2, COL2A1, COL3A1, COL5A2, COL6A1, DPYSL2, DSG1, ENO1, FBN1, FBN2, FGB, FSCN1, GAPDH, GFAP, GNB1, H2AC20, H2AX, H2BC21, H3-3A, H4C1, HBB, HSP90AB1, HSPA1B, HSPA8, HSPG2, INA, JUP, KRT1, KRT10, KRT14, KRT2, KRT5, LAMB1, LAMB2, LAMC1, LRP1, MUC5AC, MYH11, NDUFS5, NSF, PGA5, PGAM1, PGK1, PKM, PLP1, PPIA, PSAP, RPL7A, RPS15, RPS7, S100A8, SCN2A, SRPX, TFF2, VIM, VWF

Column: pone.0245685.s004.xlsx-B-ECM-Gene
Genes (1390): AARS1, AARSD1, AASDHPPT, ABAT, ABCB1, ABCE1, ABCF1, ABHD10, ABI1, ABLIM1, ABR, ACAA2, ACADM, ACADS, ACADSB, ACAP2, ACAT1, ACAT2, ACLY, ACO1, ACO2, ACOT4, ACOT9, ACP1, ACSBG1, ACSF2, ACSF3, ACSL6, ACTA2, ACTB, ACTN2, ACTN4, ACTR1A, ACTR2, ACTR3, ACTR3B, ACYP2, ADAP1, ADCY3, ADD1, ADD2, ADD3, ADH5, ADRM1, ADSS1, AGAP2, AGFG1, AGFG2, AGK, AGRN, AHCYL1, AHNAK, AHSA1, AHSG, AIDA, AIFM1, AIP, AK1, AK3, AK4, AK5, AKAP12, AKAP5, AKR1B1, AKR7A2, ALB, ALDH1A1, ALDH4A1, ALDH6A1, ALDOA, ALDOC, ALPL, AMPH, ANK1, ANK2, ANLN, ANP32A, ANXA1, ANXA11, ANXA2, ANXA5, ANXA6, AP1G1, AP1M1, AP2A1, AP2A2, AP2B1, AP2M1, AP2S1, AP3B2, AP3D1, AP3M2, APCS, APOA1, APOO, APRT, ARCN1, ARF4, ARFGAP2, ARFIP2, ARHGDIA, ARHGDIB, ARHGEF2, ARHGEF7, ARL3, ARL6, ARL8B, ARMC10, ARPC2, ARPC3, ARPC4, ARPC5, ARPC5L, ARPP19, ARRB1, ARSB, ARVCF, ASH2L, ASPH, ASPN, ASRGL1, ASS1, ATAD1, ATAT1, ATG3, ATL1, ATL3, ATP1A1, ATP1A3, ATP1A4, ATP1B1, ATP1B2, ATP1B3, ATP2A2, ATP2B1, ATP2B2, ATP2B4, ATP5F1A, ATP5F1C, ATP5ME, ATP5MG, ATP5PB, ATP5PD, ATP5PO, ATP6V0D1, ATP6V1C1, ATP6V1D, ATP6V1E1, ATP6V1F, ATP6V1G1, ATP6V1G2, ATP6V1H, AUH, AZU1, BAG5, BANF1, BCAN, BCKDHA, BCL2L13, BDH1, BDNF, BIN1, BLVRA, BLVRB, BPNT1, BRSK1, BRSK2, BSN, BTF3, BTF3L4, BUB3, C3, C4BPA, CACNB3, CACYBP, CADM2, CADM3, CADM4, CADPS, CALR, CALU, CAMK2A, CAMK2B, CAMKV, CAMSAP1, CAMSAP3, CANX, CAP1, CAP2, CAPRIN1, CAPZA2, CAPZB, CARHSP1, CASK, CAVIN1, CAVIN2, CAVIN3, CBLN1, CBR4, CBX3, CC2D1A, CCDC127, CCT2, CCT3, CCT4, CCT5, CCT6A, CCT7, CDC42, CDC73, CDK2, CELF1, CELF2, CENPV, CEP170B, CEP192, CFL1, CHAD, CHCHD3, CHID1, CHL1, CHMP2A, CHMP3, CHMP6, CHMP7, CHORDC1, CIAPIN1, CIRBP, CISD1, CKAP5, CKB, CKMT1A, CLASP2, CLEC3B, CLIC1, CLIC4, CLTC, CLU, CMAS, CMPK1, CMPK2, CNN1, CNP, CNPY2, CNRIP1, CNTN1, CNTN2, CNTNAP1, CNTNAP2, COL11A1, COL12A1, COL15A1, COL1A1, COL1A2, COL22A1, COL2A1, COL3A1, COL4A1, COL4A2, COL4A5, COL5A1, COL5A2, COL5A3, COL6A1, COL8A1, COMT, COMTD1, COPA, COPB1, COPS2, COPS4, CORO1A, CORO1B, CORO1C, CORO2B, COX5A, COX5B, COX6B1, COX6C, COX7A2, COXFA4, CPE, CPNE2, CPNE3, CPNE4, CPNE5, CPNE6, CPSF7, CPT2, CRIP2, CRK, CRKL, CRMP1, CRYAB, CRYBB2, CRYM, CRYZ, CS, CSDE1, CSE1L, CSNK1A1, CSNK2A1, CSNK2B, CSRP1, CSRP2, CTBP1, CTNNA1, CTNNA2, CTNNA3, CTNNB1, CTNND1, CTNND2, CTSB, CTSD, CTTN, CUL3, CYB5R1, CYB5R3, CYCS, CYFIP2, CYRIB, CZIB, DAG1, DARS1, DBN1, DBNL, DBT, DCLK1, DCLK2, DCN, DCPS, DCTN1, DCTN2, DCTN3, DCTN4, DCTN5, DDAH1, DDAH2, DDOST, DDX1, DDX17, DDX3X, DDX5, DDX6, DECR1, DEK, DENR, DES, DHRS7B, DHX15, DHX9, DIRAS2, DIS3, DLAT, DLD, DLG1, DLG2, DLG3, DLG4, DLST, DMXL2, DNAJA1, DNAJA2, DNAJA3, DNAJA4, DNAJB1, DNAJC19, DNM1L, DNM2, DNM3, DPP6, DPT, DPYSL4, DPYSL5, DSP, DST, DSTN, DUSP3, DYNC1H1, DYNC1I1, DYNC1I2, DYNC1LI2, DYNLL2, DYNLRB1, DZANK1, ECHDC3, ECHS1, ECM2, EEF1A1, EEF1A2, EEF1B2, EEF1D, EEF1E1, EEF1G, EEF2, EGLN1, EHD1, EHD2, EHD3, EHD4, EIF2A, EIF2AK2, EIF2S1, EIF3A, EIF3D, EIF3F, EIF3H, EIF3I, EIF4A1, EIF4A2, EIF4A3, EIF4E, EIF4H, EIF5, EIF5A, EIPR1, ELANE, ELAVL1, ELOB, ELOC, EMC2, EMD, EMILIN1, ENAH, ENO2, ENOPH1, EPB41, EPB41L1, EPB41L2, EPB41L3, EPHX2, EPRS1, ERC2, ERLIN2, ERP29, ERP44, ESD, ESYT2, ETF1, ETFA, ETFB, EVL, EXOC1, EXOC2, EXOC3, EXOC7, EXOC8, F2, F9, FADD, FAM120A, FARP1, FARSA, FARSB, FASN, FBL, FBLN5, FBN1, FBXO2, FBXO41, FDXR, FERMT2, FGA, FGB, FGF1, FGF2, FGG, FH, FHL1, FHL2, FHL5, FILIP1L, FIS1, FKBP2, FKBP3, FKBP8, FKBP9, FLNC, FLOT1, FLOT2, FMC1-LUC7L2, FMOD, FN3KRP, FSCN1, FSD1, FSD1L, FUBP1, FUS, FXR1, FXR2, FYN, FYTTD1, G3BP2, GABARAPL2, GALK1, GANAB, GAPDH, GAPDHS, GAR1, GATD1, GATD3, GC, GCLM, GDAP1, GDI1, GDI2, GET3, GFUS, GGA3, GGACT, GIMAP4, GIPC1, GLG1, GLIPR2, GLO1, GLRX, GLRX3, GLRX5, GLS, GLUD1, GLUL, GMDS, GMPS, GNA13, GNAI1, GNAO1, GNAQ, GNAS, GNB1, GNB2, GNB4, GNB5, GOPC, GORASP2, GOT1, GPD1, GPD2, GPS1, GPX1, GPX4, GRB2, GRHPR, GRIA2, GRIPAP1, GRSF1, GSN, GSTA4, GSTO1, GSTP1, GSTZ1, GTF2I, GUK1, H1-3, H2AC20, H2AC21, H2AZ2, H3-3A, HACD3, HADHA, HADHB, HAPLN1, HAPLN2, HAPLN4, HARS1, HBB, HBS1L, HDGF, HDGFL3, HIBCH, HINT1, HINT2, HIP1, HIP1R, HK1, HMGB1, HMOX2, HNRNPA0, HNRNPA1, HNRNPA2B1, HNRNPD, HNRNPDL, HNRNPF, HNRNPH1, HNRNPH2, HNRNPH3, HNRNPK, HNRNPLL, HNRNPM, HNRNPU, HNRNPUL1, HOMER1, HOMER3, HP1BP3, HRG, HS1BP3, HSD17B10, HSD17B4, HSP90AA1, HSP90AB1, HSPA12A, HSPA12B, HSPA13, HSPA1A, HSPA2, HSPA5, HSPA6, HSPA8, HSPA9, HSPB6, HSPG2, HSPH1, HUWE1, HYOU1, IARS2, ICAM5, IDH1, IDH2, IDH3B, IGSF8, ILF3, ILK, IMMT, IMPDH2, INA, IQGAP1, IQSEC1, ISCA1, ISCA2, ISCU, ISYNA1, ITCH, ITGA1, ITIH1, ITIH5, ITPR1, ITPR3, ITSN1, IVD, JUP, KANK2, KATNB1, KCNA2, KCNAB2, KCTD16, KHDRBS1, KIAA0513, KIF1A, KIF21A, KIF21B, KIF2A, KIF3A, KIF3B, KIF5B, KIF5C, KLC1, KRAS, KRT1, KRT10, KRT14, KRT222, L1CAM, L2HGDH, LAMA1, LAMA2, LAMB1, LAMB2, LAMC1, LAMC3, LAMTOR3, LANCL1, LANCL2, LARP1, LASP1, LBR, LDB3, LDHB, LETM1, LGALS1, LGALSL, LGI1, LGI3, LIMCH1, LIMS1, LIMS2, LIN7A, LLGL1, LMCD1, LMNB1, LMNB2, LONP1, LOX, LPP, LRPAP1, LRPPRC, LRRC59, LSM3, LSM8, LTF, LUM, LXN, LYRM4, LYSMD1, LZTFL1, MACF1, MACROD1, MACROH2A1, MADD, MAG, MAOB, MAP1A, MAP1B, MAP1LC3A, MAP1S, MAP2, MAP2K1, MAP2K4, MAP6, MAPK1, MAPK10, MAPK8IP3, MAPRE1, MAPRE2, MAPRE3, MAT2B, MATR3, MBNL1, MDH1, MDH2, ME3, MECP2, METAP1, MFAP4, MFF, MFGE8, MIF, MLEC, MOG, MOGS, MPP1, MPP2, MPRIP, MRAS, MRPL15, MRPL2, MRPL38, MRPL47, MRPL57, MRPS15, MRPS23, MRPS31, MRPS34, MRRF, MSI2, MSN, MT-CO2, MTHFD1, MTPN, MTX2, MYBBP1A, MYEF2, MYH1, MYH2, MYL9, MYLK, MYO1B, MYO1C, MYO1D, MYO1E, NAA50, NACA, NADK2, NANS, NAP1L1, NAP1L4, NAPB, NAPG, NARS1, NAXD, NCDN, NCEH1, NCK1, NCKAP1, NCKIPSD, NCLN, NDUFA12, NDUFA2, NDUFA5, NDUFA7, NDUFA8, NDUFA9, NDUFB4, NDUFB6, NDUFB7, NDUFB9, NDUFS1, NDUFS3, NDUFS4, NDUFS5, NDUFS6, NDUFS7, NDUFS8, NDUFV2, NECAP1, NEFH, NEFL, NEGR1, NEK7, NES, NFASC, NIBAN1, NIBAN2, NID1, NID2, NIPSNAP1, NIPSNAP2, NIT2, NNT, NONO, NOP58, NOVA2, NPEPPS, NPM1, NPTN, NRCAM, NSF, NSFL1C, NSUN2, NUBP2, NUCLEOLIN, NUDCD2, NUDCD3, NUDT2, NUDT21, NUDT4, NUMA1, OCIAD2, OGA, OGDH, OGN, OLA1, OLFML3, OMG, OPA1, OPTN, OSBPL1A, OSTF1, OXCT1, OXR1, PA2G4, PABPC1, PACSIN1, PACSIN2, PADI2, PAFAH1B1, PAFAH1B2, PAFAH1B3, PAK2, PALLD, PAPSS1, PARK7, PARP1, PARP3, PARVA, PBDC1, PBXIP1, PC, PCBP1, PCLO, PCMT1, PCOLCE, PCYOX1L, PCYT1A, PDHA1, PDHB, PDHX, PDIA4, PDIA5, PDIA6, PDLIM1, PDLIM5, PDLIM7, PDP1, PEA15, PEBP1, PFKM, PFKP, PFN1, PFN2, PGAM1, PGK1, PGLS, PGM1, PGRMC1, PHACTR1, PHB1, PHB2, PHF24, PHGDH, PHPT1, PHYHIP, PHYHIPL, PI4K2A, PICALM, PIN1, PIP4K2B, PIP5K1C, PITPNA, PITPNB, PITPNM2, PKM, PLCG1, PLG, PLK4, PLP1, PLPBP, PLS3, PMP2, PMPCA, PNPT1, PON2, POSTN, PPA1, PPA2, PPFIA3, PPIA, PPIB, PPID, PPP1CC, PPP1R12A, PPP1R7, PPP2CB, PPP2R1A, PPP2R2A, PPP2R5D, PRDX1, PRDX2, PRDX3, PRDX5, PRDX6, PRELP, PRKAB1, PRKAR1A, PRKAR2A, PRKAR2B, PRKCB, PRKG1, PRKRA, PRMT1, PRNP, PROC, PRPF19, PRPF8, PRPH, PRPS1, PRX, PRXL2A, PRXL2B, PSAT1, PSD3, PSMC1, PSMC2, PSMC4, PSMC6, PSMD11, PSMD12, PSMD13, PSMD4, PSMD7, PSPC1, PTBP1, PTBP2, PTGDS, PTGES3, PTGIS, PTGR2, PTN, PTPN11, PTRH2, PUF60, PURA, PURB, PURG, PYCR3, PYGB, PYGM, QDPR, QKI, RAB11A, RAB11FIP5, RAB14, RAB18, RAB1A, RAB1B, RAB21, RAB2A, RAB3A, RAB3C, RAB3GAP1, RAB4B, RAB5A, RAB5C, RAB6B, RAB7A, RABEP1, RAC1, RACK1, RALA, RALGAPB, RALY, RAN, RANBP1, RAP1A, RAP1GAP2, RAP1GDS1, RAP2A, RARRES2, RARS1, RBBP4, RBM12, RBM14, RBM15, RBM3, RBM39, RBM7, RBMX, RBX1, RCN2, RDX, RELCH, RGS6, RGS7, RHOA, RHOB, RHOT1, RIGI, RILPL1, RIMS1, RLBP1, ROCK2, RPA2, RPA3, RPE, RPH3A, RPL10A, RPL11, RPL12, RPL13, RPL13A, RPL14, RPL15, RPL18, RPL18A, RPL21, RPL22, RPL23, RPL23A, RPL24, RPL26L1, RPL27, RPL27A, RPL28, RPL3, RPL30, RPL31, RPL32, RPL34, RPL35, RPL36, RPL37A, RPL38, RPL4, RPL5, RPL6, RPL7, RPL7A, RPL8, RPL9, RPLP0, RPN1, RPRD1B, RPS10, RPS11, RPS15, RPS15A, RPS16, RPS17, RPS18, RPS19, RPS2, RPS20, RPS23, RPS24, RPS3, RPS3A, RPS4X, RPS5, RPS6, RPS7, RPS8, RPS9, RPSA, RRAS, RRAS2, RSU1, RTCA, RTCB, RTN4, RTRAF, RUFY3, RUVBL1, S100A12, S100A8, S100A9, SAE1, SAMM50, SAR1A, SAR1B, SBDS, SBF1, SBSPON, SCCPDH, SCN2A, SCRN1, SDCBP, SDF4, SDHB, SDR39U1, SEC13, SEC23A, SEC31A, SELENBP1, SELENOF, SEPTIN10, SEPTIN11, SEPTIN2, SEPTIN3, SEPTIN4, SEPTIN5, SEPTIN6, SEPTIN8, SERPINC1, SERPINE2, SERPINF1, SETD7, SF3B1, SFPQ, SFXN1, SFXN3, SGIP1, SGTA, SH3GL1, SH3GL2, SH3GL3, SHANK3, SHMT2, SHTN1, SIRT2, SIRT5, SLC12A2, SLC1A2, SLC25A11, SLC25A12, SLC25A22, SLC25A3, SLC25A4, SLC25A6, SLC4A1, SLC4A4, SLK, SLMAP, SMARCA1, SMARCC2, SMC1A, SMC3, SMCHD1, SNAP25, SNAP91, SNCA, SNCG, SND1, SNRNP200, SNRNP70, SNRPD1, SNRPD2, SNRPD3, SNRPE, SNRPF, SNRPN, SNTA1, SNTB1, SNU13, SNX1, SNX12, SNX18, SNX27, SNX3, SNX4, SNX5, SNX6, SNX9, SON, SORBS1, SPARC, SPARCL1, SPAST, SPATS2L, SPR, SPTA1, SPTB, SPTBN2, SQOR, SQSTM1, SRCIN1, SRGAP2, SRI, SRP19, SRP54, SRPX, SRPX2, SRSF3, SRSF4, SSB, SSBP1, ST13, STAM, STAT1, STAT3, STIP1, STK24, STK38L, STK39, STOM, STOML2, STRAP, STUB1, STX18, STX1A, STX1B, STXBP1, STXBP3, STXBP6, SUCLG1, SUCLG2, SUGT1, SULT4A1, SUN2, SVIL, SYN1, SYN2, SYN3, SYNCRIP, SYNGAP1, SYNJ1, SYNM, SYNPO2, SYT1, SYT12, SYT3, SYT7, TAGLN, TAGLN2, TAGLN3, TANGO2, TAOK1, TAP1, TARS1, TAX1BP3, TBCB, TCERG1, TCP1, TF, TFAM, TGFB1I1, TGM2, THBS1, THSD7A, THY1, TIGAR, TIMM13, TIMP3, TJP1, TJP2, TKT, TLN1, TLN2, TMED10, TMEM263, TMEM43, TMOD1, TMOD2, TMX3, TNC, TNIK, TNMD, TNNT3, TNS1, TOLLIP, TOM1, TOM1L2, TOMM70, TOP1, TOR1AIP1, TPD52, TPD52L1, TPI1, TPM1, TPM2, TPM3, TPM4, TPPP, TPR, TPRG1L, TPT1, TRA2A, TRA2B, TRAPPC6B, TRIM2, TRIM25, TRIM28, TRIM9, TRMT112, TSFM, TSLIG3A, TST, TTR, TUBB, TUBB6, TWF2, TXN2, TXNDC17, TXNDC5, TXNDC9, TXNL1, TXNRD1, U2AF1, UACA, UBA5, UBAP2L, UBC, UBE2D2, UBE2I, UBE2K, UBE2L3, UBE2M, UBE2NL, UBXN6, UCHL1, UGP2, UMPS, UPF1, UQCRB, UQCRFS1, USP14, UTRN, VAPA, VAPB, VARS2, VASP, VAT1, VAT1L, VBP1, VCAN, VCL, VDAC1, VDAC2, VDAC3, VIM, VPS26A, VPS29, VPS36, VPS4B, VSNL1, VTA1, VTN, WASL, WBP2, WDFY1, WDR1, WDR37, WDR44, WDR47, WDR7, WDR82, WIPI2, YARS1, YWHAG, YWHAH, YWHAQ, ZBTB22, ZCCHC10

Column: pone.0245685.s004.xlsx-Matrigel-Gene
Genes (598): ACAA2, ACAT1, ACBD3, ACO2, ACSF2, ACTC1, ACTN1, ACTN4, ACTR2, AFDN, AGFG1, AGRN, AHSG, AIFM1, AIMP1, AIMP2, AKAP8, ALB, ALDH18A1, ALDOA, AMBP, ANKRD17, ANXA2, ANXA7, AP1B1, AP2A2, AP2B1, APLP2, APOA1, APOA4, APP, ARF3, ARFGAP1, ARFGAP2, ARL8B, ATP1A3, ATP5F1A, ATP5F1B, ATP5F1C, ATP5F1D, ATP5PD, ATP5PO, ATXN2, ATXN2L, B2M, BAG2, BGN, BMPER, BSG, C1QBP, C3, C4B, C4BPA, CALM3, CALR, CALU, CAMK2A, CAMK2B, CANX, CAP1, CAPRIN1, CAPZA1, CARM1, CAT, CBX3, CCAR1, CCDC6, CCDC91, CCT2, CCT4, CCT5, CCT6A, CCT7, CELF1, CFH, CFL1, CHCHD4, CHD4, CIP2A, CKB, CLINT1, CLTA, CLTC, CLU, CNOT3, COL12A1, COL14A1, COL15A1, COL18A1, COL1A1, COL4A1, COL4A2, COL6A1, COL6A2, COL7A1, COPB1, COPB2, COPE, COPG1, COPS4, COX5A, COX6B1, CP, CPSF6, CPSF7, CRIP2, CRKL, CROCC, CRTAP, CSTF2, CTSA, CTSD, DAB2, DARS1, DCTN1, DCTN2, DDX17, DDX3Y, DDX5, DES, DHX9, DLAT, DLD, DNAJA1, DNAJA2, DNAJA3, DNAJB11, DNAJC10, DPY30, DPYSL2, DYNC1H1, DYNC1LI1, EEF1A1, EEF1B2, EEF1D, EEF1E1, EEF2, EFEMP2, EFTUD2, EGFL7, EHD1, EIF2S1, EIF3A, EIF3B, EIF3F, EIF3I, EIF4A1, EIF4B, EIF4G1, EIF4G3, EIF5A, ELAVL1, ELOB, EMILIN1, ENO1, ENO2, EPB41L3, EPRS1, EPS15, EPS15L1, EPS8L2, EPX, ERC1, ERH, ERP29, ERP44, ETFA, ETFB, ETFDH, EWSR1, F10, F13A1, FAM120A, FARSA, FBLN1, FBLN2, FETUB, FGA, FGB, FGG, FIS1, FKBP10, FKBP4, FKBP9, FLNA, FLNB, FLNC, FN1, FSCN1, FUBP1, FUS, FXR1, GALK1, GANAB, GAPDH, GATA4, GATAD2B, GC, GET3, GFAP, GIGYF2, GIT1, GLB1, GLIPR2, GNB1, GOLGA2, GOLGA3, GORASP2, GPX3, GRB2, GRIPAP1, GRN, GSN, H2AX, H2AZ2, H2BC3, H3C2, H4C1, HBA1, HDLBP, HMGB1, HNRNPA1, HNRNPA2B1, HNRNPAB, HNRNPD, HNRNPDL, HNRNPF, HNRNPH1, HNRNPK, HNRNPL, HNRNPM, HNRNPU, HNRNPUL2, HP, HPX, HRG, HSP90AA1, HSP90AB1, HSP90B1, HSPA1A, HSPA5, HSPA8, HSPA9, HSPD1, HSPE1, HSPG2, HYOU1, IARS1, IDH3A, IGF2BP1, IKBKG, ILF3, IPO5, IQGAP1, ITIH1, ITIH2, ITIH3, ITIH4, ITSN1, ITSN2, KHSRP, KIF15, KIF5B, KNG1, KPNB1, KRT1, KRT10, KRT14, KRT2, KRT5, KRT8, KTN1, L1TD1, LAMA1, LAMA2, LAMA4, LAMA5, LAMB1, LAMB2, LAMC1, LAMP2, LARS1, LDHA, LGALS1, LGALS3, LMNA, LMNB1, LMNB2, LNPK, LOXL2, LOXL3, LPP, LRP2, LRP6, LRPAP1, LRRC59, MAD1L1, MAPK1, MAPK3, MATR3, MCM3, MCM5, MCM6, MDH2, MFGE8, MIA3, MIX23, MOV10, MRPL12, MTHFD1, MVP, MYEF2, MYH10, MYH4, MYH9, MYL12B, MYL6, NCOA5, NDUFS1, NDUFS2, NDUFV2, NEDD4, NEFL, NES, NID1, NID2, NME1, NONO, NOP56, NPM1, NSF, NUCLEOLIN, NUDT21, NUMA1, NUP155, NUP214, NUP35, NUP58, NUP62, NUP93, NUP98, OGDH, ORM2, P3H1, P3H2, P4HA1, P4HA2, P4HB, PABPC1, PCBP1, PDCD6IP, PDIA3, PDIA4, PDIA6, PFKP, PFN1, PFN2, PGAM1, PGAM5, PGK1, PHB1, PICALM, PKM, PLAT, PLEC, PLG, PLOD1, PLOD2, PLOD3, PLRG1, POLR2A, POM121, PPFIBP1, PPIA, PPIB, PPIL1, PPP2R1A, PPP2R2A, PRDX1, PRDX2, PRDX3, PRKCSH, PRMT1, PRPF19, PRPF40A, PRPF8, PRPS1, PRRC1, PRRC2A, PSAP, PSMC1, PSMC2, PSMC3, PSMC5, PSMD1, PSMD14, PSMD2, PSMD3, PSMD4, PSMD6, PSMD8, PSPC1, PTBP1, PXDN, PZP, QKI, RAB1A, RABEP1, RAC3, RACK1, RAD23B, RAI14, RAP1B, RARS1, RAVER1, RBBP7, RBFOX2, RBM10, RBM14, RBM27, RBM3, RBPMS, RCN1, RCN2, RCN3, RDX, RHOA, RIOX1, ROCK1, RPL10, RPL10A, RPL13, RPL13A, RPL14, RPL15, RPL17, RPL18A, RPL21, RPL23, RPL24, RPL26, RPL27, RPL27A, RPL28, RPL3, RPL30, RPL34, RPL4, RPL5, RPL6, RPL7A, RPL8, RPL9, RPLP0, RPLP1, RPLP2, RPS11, RPS12, RPS13, RPS14, RPS15, RPS15A, RPS16, RPS18, RPS2, RPS21, RPS24, RPS25, RPS27L, RPS28, RPS3, RPS3A, RPS4X, RPS5, RPS6, RPS8, RPS9, RPSA, RRBP1, RUVBL1, RUVBL2, S100A6, SAFB, SAFB2, SALL4, SAP130, SDF2, SDHA, SDHB, SEC13, SEC23A, SEC23B, SEC23IP, SEC31A, SERPINC1, SERPING1, SERPINH1, SF1, SF3A1, SF3B1, SF3B4, SFPQ, SH3GL2, SH3PXD2B, SIN3A, SKP1, SLC25A4, SMARCC1, SMC3, SNRPB, SNRPD1, SNRPD2, SNRPD3, SNW1, SOD1, SORBS3, SOX17, SPARC, SPARCL1, SPTA1, SPTAN1, SPTB, SPTBN1, SRSF7, SSBP1, STAM2, STAT3, STIP1, STOML2, STRN, STXBP1, SYN1, SYNCRIP, SYT1, TARDBP, TARS3, TCERG1, TF, TGM2, TIAL1, TINAGL1, TKT, TLN1, TMPO, TNPO1, TOM1, TOX4, TPD52L2, TPI1, TPM3, TPM4, TPR, TRIM28, TRIOBP, TUBA1A, TUBA4A, TUBB, TUBB2A, TUFM, TXLNA, TXN, TXNDC12, TXNDC5, U2AF1, U2AF2, UBA1, UBAP2L, UBQLN2, UBQLN4, UCHL1, UGGT1, UPF1, UPP1, UQCRFS1, USO1, VARS1, VCAM1, VCL, VCP, VDAC2, VIM, VTN, VWA1, WARS1, WDR1, WDR5, XPO1, YAP1, YBX1, YTHDF3, YWHAB, YWHAE, YWHAG, YWHAQ, YWHAZ, ZCCHC8, ZNF207, ZYX

Column: pone.0245685.s005.xlsx-a1-Gene
Caption: proteins from the different areas of the Venn diagram the function calculate.overlap() was applied (**S3 File**)  The normalized and filtered proteomics data, showing the overlapping protein identification.Excel file of ECM proteins analyzed with mass spectrometry for Matrigel, Native, B-ECM and B-ECM hydrogel groups, corresponding to the Venn-Diagram (S2 Fig).(XLSX)  Click here for additional data file
Genes (28): ASPN, BDNF, CBLN1, CHAD, CLEC3B, COL11A1, COL22A1, COL4A5, COL5A1, COL5A3, COL8A1, DPT, ECM2, ELANE, F2, F9, FBLN5, FMOD, ITIH5, LAMC3, LOX, MFAP4, PCOLCE, POSTN, SBSPON, SRPX2, THBS1, TIMP3

Column: pone.0245685.s005.xlsx-a2-Gene
Genes (5): COL2A1, COL3A1, COL5A2, FBN1, SRPX

Column: pone.0245685.s005.xlsx-a4-Gene
Genes (25): ANXA1, ANXA11, ANXA5, ANXA6, BCAN, CTSB, DCN, EGLN1, FGF1, FGF2, HAPLN1, HAPLN2, HAPLN4, LGI1, LGI3, LUM, OGN, PRELP, PTN, S100A12, S100A9, SERPINE2, SERPINF1, TNC, VCAN

Column: pone.0245685.s005.xlsx-a6-Gene
Genes (7): ANXA2, COL1A1, COL6A1, FGB, LAMB1, LAMB2, LAMC1

Column: pone.0245685.s005.xlsx-a9-Gene
Genes (42): A2M, ACAN, ADAM10, ADAM22, ADAM23, AGT, AMH, ANXA4, C1QL3, CD109, CLEC2L, COL4A3, CRLF3, CTSZ, ELFN2, FGF12, FSTL1, GPC1, IGFBP7, LMAN1, NELL2, NGLY1, NTF4, PLXNA2, PLXNA4, PLXNB2, S100A1, S100A10, S100A11, S100A13, S100A14, S100B, SEMA4A, SEMA4D, SEMA7A, SERPINA1, SERPINB1, SERPINB9, SMOC1, SPOCK2, TGFBI, TIMP2

Column: pone.0245685.s005.xlsx-a12-Gene
Genes (16): AGRN, COL4A1, COL4A2, CTSD, FGA, FGG, HRG, ITIH1, LGALS1, NID2, PLG, SERPINC1, SPARC, SPARCL1, TGM2, VTN

Column: pone.0245685.s005.xlsx-a13-Gene
Genes (7): COL12A1, COL15A1, EMILIN1, LAMA1, LAMA2, MFGE8, NID1

Column: pone.0245685.s005.xlsx-a14-Gene
Genes (30): AMBP, BGN, BMPER, COL14A1, COL18A1, COL6A2, COL7A1, CTSA, EFEMP2, EGFL7, F10, F13A1, FBLN1, FBLN2, ITIH3, LAMA4, LAMA5, LOXL2, LOXL3, P4HA1, P4HA2, PLAT, PLOD1, PLOD2, PLOD3, PXDN, PZP, SERPING1, SERPINH1, VWA1

Column: pone.0245685.s005.xlsx-a15-Gene
Genes (9): ANXA7, FN1, HPX, ITIH2, ITIH4, KNG1, LGALS3, S100A6, TINAGL1
